Paper: PMC9382335
Gene lists read by software from the paper's tables and supplementary files (Rummagene). Names were converted to human gene symbols, whatever the organism studied; row order is not kept.

Column: Table_1.XLSX-Suppl-Table_VI-Unnamed_1; Table_1.XLSX-Suppl-Table_VIII-Unnamed_0
Caption: human aneurysmal proteomes, and created a combined consensus network (Figure 7; Supplementary Figure 5; **Supplementary Table 8**)  Mouse and Human Uniprot and MGI IDs  Click here for additional data file
Genes (2416): A1BG A2M AAMDC AARS1 ABAT ABCA8 ABCB6 ABCE1 ABHD10 ABHD14B ABI1 ABI3BP ABR ABRACL ACAA1 ACAA2 ACADM ACADS ACADSB ACADVL ACAN ACAT1 ACAT2 ACBD3 ACLY ACO1 ACO2 ACOT13 ACOT2 ACOT9 ACP1 ACSL1 ACSL3 ACSS2 ACTA2 ACTB ACTL6A ACTN1 ACTN2 ACTN4 ACTR1A ACTR1B ACTR2 ACTR3 ACYP1 ACYP2 ADD1 ADD2 ADD3 ADH1B ADH5 ADI1 ADIPOQ ADIRF ADK ADPRH ADPRS ADSL ADSS1 ADSS2 AEBP1 AFDN AFG3L2 AFM AGFG1 AGL AGT AHCY AHCYL1 AHNAK AHNAK2 AHSA1 AHSG AHSP AIDA AIF1 AIFM1 AIMP1 AIMP2 AIP AK1 AK2 AK3 AK4 AKAP12 AKR1A1 AKR1B1 AKR1C2 AKR1C3 AKR7A2 ALAD ALB ALCAM ALDH16A1 ALDH18A1 ALDH1A1 ALDH1A2 ALDH1B1 ALDH1L1 ALDH1L2 ALDH2 ALDH3A2 ALDH4A1 ALDH6A1 ALDH7A1 ALDH9A1 ALDOA ALDOC ALOX12 ALOX5 AMBP AMDHD2 AMPD3 ANG ANK1 ANK2 ANKFY1 ANO1 ANO6 ANP32A ANP32B ANP32E ANPEP ANTXR1 ANXA1 ANXA11 ANXA2 ANXA3 ANXA4 ANXA5 ANXA6 ANXA7 AOC3 AP1B1 AP2A1 AP2A2 AP2B1 AP2M1 AP2S1 AP3D1 AP3S1 APCS APEH APEX1 API5 APMAP APOA1 APOA2 APOA4 APOB APOC1 APOC3 APOD APOE APOH APOL1 APOM APOOL APPL1 APRT ARCN1 ARF3 ARF4 ARF5 ARF6 ARFGAP3 ARFIP1 ARG1 ARHGAP1 ARHGAP17 ARHGAP25 ARHGAP45 ARHGDIA ARHGDIB ARHGEF1 ARHGEF17 ARHGEF2 ARHGEF7 ARL3 ARL6IP5 ARL8A ARMC10 ARPC1A ARPC1B ARPC2 ARPC3 ARPC4 ARPC5 ARPC5L ARSA ASAH1 ASAP2 ASL ASMTL ASPH ASPN ASS1 ATG3 ATG7 ATIC ATL3 ATOX1 ATP1A1 ATP1A2 ATP1B1 ATP1B3 ATP2A2 ATP2A3 ATP2B4 ATP5F1A ATP5F1B ATP5F1C ATP5F1D ATP5MF-PTCD1 ATP5MG ATP5PB ATP5PD ATP5PF ATP5PO ATP6V0D1 ATP6V1A ATP6V1B2 ATP6V1C1 ATP6V1E1 ATP6V1F ATP6V1H ATRN ATXN10 AZGP1 AZU1 B2M B4GALT1 BAG2 BAG3 BAG5 BANF1 BASP1 BAX BCAM BCAP29 BCAP31 BCAT1 BCHE BCKDHA BCL2L2 BDH2 BGN BID BIN1 BIN2 BKGD BLMH BLVRA BLVRB BOLA2 BPGM BPI BPNT1 BPNT2 BROX BSG BST1 BST2 BTD BTF3 BTF3L4 BUB3 BZW1 C11orf96 C12orf57 C12orf75 C17orf75 C1QA C1QB C1QBP C1QC C1R C1S C1orf198 C2 C3 C4A C4B C4BPA C5 C6 C7 C8A C8B C8G C8orf82 C9 CA1 CA2 CA3 CAB39 CAB39L CACYBP CALD1 CALM2 CALML5 CALR CALU CAMK2D CAMK2G CAMP CAND1 CANX CAP1 CAP2 CAPG CAPN1 CAPN2 CAPNS1 CAPRIN1 CAPZA1 CAPZA2 CAPZB CARHSP1 CARMIL1 CARS1 CARTPT CASP1 CASP14 CAST CAT CAV1 CAVIN1 CAVIN2 CAVIN3 CBR1 CBR3 CBX3 CCAR2 CCDC22 CCDC6 CCDC80 CCN2 CCS CCT2 CCT3 CCT4 CCT5 CCT6A CCT7 CCT8 CD109 CD14 CD163 CD209 CD226 CD34 CD36 CD44 CD47 CD74 CD81 CD82 CD9 CD99 CDC37 CDC42 CDC42BPB CDC42EP4 CDH1 CDH11 CDH13 CDH2 CDIPT CDK5RAP3 CDS2 CDSN CDV3 CEMIP CES1 CETN2 CETP CFB CFD CFH CFHR1 CFHR3 CFI CFL1 CFL2 CHCHD3 CHI3L1 CHID1 CHIT1 CHMP2B CHMP4B CHMP6 CHST14 CIRBP CISD1 CISD2 CKAP4 CKAP5 CKB CLASP2 CLC CLCC1 CLEC11A CLEC3B CLEC4G CLEC4M CLIC1 CLIC2 CLIC4 CLINT1 CLIP1 CLTA CLTB CLTC CLU CMA1 CMAS CMBL CMPK1 CNDP1 CNDP2 CNN1 CNN2 CNN3 CNOT12 CNP CNPY4 CNRIP1 CNTN1 COASY COL12A1 COL14A1 COL15A1 COL18A1 COL1A1 COL1A2 COL28A1 COL3A1 COL4A2 COL6A1 COL6A2 COL6A3 COL8A1 COLGALT1 COMMD1 COMMD2 COMMD3 COMMD4 COMMD9 COMP COMT COPA COPB1 COPB2 COPE COPG1 COPS2 COPS3 COPS4 COPS5 COPS6 COPS7A COPS8 COPZ1 CORO1A CORO1B CORO1C CORO7 COTL1 COX4I1 COX5A COX6C COXFA4 CP CPA3 CPB2 CPN1 CPN2 CPNE1 CPNE3 CPNE4 CPPED1 CPQ CPT1A CPT2 CPVL CPXM2 CRELD1 CRIP2 CRK CRKL CRLF3 CRP CRTAC1 CRYAB CRYL1 CRYZ CS CSDE1 CSE1L CSK CSNK2A1 CSNK2B CSPG4 CSRP1 CSRP2 CSTA CSTB CTBP1 CTHRC1 CTNNA1 CTNNB1 CTNND1 CTPS1 CTPS2 CTSA CTSB CTSC CTSD CTSF CTSG CTSH CTSL CTSS CTSZ CTTN CUL1 CUL2 CUL3 CUL4A CUL5 CUTA CYB5B CYB5R1 CYB5R2 CYB5R3 CYBB CYBRD1 CYC1 CYCS CYFIP1 CYP1B1 CYP4X1 CYP7B1 CYRIB CZIB DAB2 DAG1 DAPK3 DARS1 DBI DBN1 DCD DCLK1 DCN DCPS DCTN1 DCTN2 DCTN3 DCTN4 DCTN6 DCUN1D1 DDAH1 DDAH2 DDB1 DDI2 DDOST DDRGK1 DDT DDX1 DDX17 DDX19B DDX39B DDX3X DDX5 DDX6 DECR1 DEFA1 DEK DERA DES DFFA DGKA DHRS1 DHRS4 DHRS7 DHX15 DHX9 DIABLO DIAPH1 DIAPH2 DLAT DLD DLG1 DLGAP4 DLST DMD DMPK DMTN DNAJA1 DNAJA2 DNAJB1 DNAJB11 DNAJB2 DNAJB4 DNAJC13 DNAJC8 DNM1L DNM2 DNPEP DNPH1 DOCK2 DOK2 DPP3 DPP7 DPYSL2 DPYSL3 DRG1 DSC1 DSG1 DSP DSTN DTD1 DTNA DUSP3 DUT DYNC1H1 DYNC1I1 DYNC1I2 DYNC1LI1 DYNC1LI2 DYNLL2 DYNLRB1 DYSF ECH1 ECHDC1 ECHS1 ECI1 ECM1 ECM2 EDIL3 EEA1 EEF1A1 EEF1B2 EEF1D EEF1E1 EEF1G EEF2 EFEMP1 EFEMP2 EFHD1 EFHD2 EFTUD2 EGFR EHBP1L1 EHD1 EHD2 EHD3 EHD4 EIF1 EIF1AY EIF2B1 EIF2S1 EIF2S2 EIF2S3 EIF3A EIF3B EIF3CL EIF3D EIF3E EIF3F EIF3G EIF3H EIF3I EIF3J EIF3L EIF3M EIF4A1 EIF4A2 EIF4A3 EIF4B EIF4E EIF4G1 EIF4G2 EIF4H EIF5 EIF5A EIF5B EIF6 ELAVL1 ELMO1 ELMO2 ELOB ELOC EMC1 EMD EMILIN1 EML1 EML2 EML3 EML4 ENAH ENDOD1 ENG ENO1 ENO2 ENOPH1 ENPP1 ENSA ENTPD1 EOGT EPB41 EPB41L2 EPB42 EPDR1 EPHX1 EPHX2 EPN2 EPPK1 EPRS1 EPS15 EPS15L1 EPS8 EPX ERAP1 ERAP2 ERGIC1 ERH ERLIN2 ERO1A ERP29 ERP44 ESD ESYT1 ESYT2 ETF1 ETFA ETFB ETHE1 EVA1B EVL EWSR1 EXOC3 EXOC4 EXOC5 EXOC7 EXOC8 EZR F10 F11 F12 F13A1 F13B F2 F5 F7 F9 FABP3 FABP4 FABP5 FADD FAH FAHD1 FAM114A1 FAM114A2 FAM120A FAM162A FAM180A FAM3C FAP FARSA FARSB FASN FBLIM1 FBLN1 FBLN2 FBLN5 FBN1 FBP1 FBXO7 FCGBP FCGR2B FCGRT FCN2 FCN3 FDPS FECH FERMT2 FERMT3 FETUB FGA FGB FGG FGL2 FH FHL1 FHL2 FHL3 FHOD1 FILIP1L FIS1 FKBP10 FKBP11 FKBP1A FKBP2 FKBP3 FKBP4 FKBP5 FKBP7 FLG2 FLII FLNA FLNB FLNC FLOT1 FLOT2 FMNL1 FMOD FN1 FN3K FN3KRP FNBP1 FNDC1 FNTA FRZB FSCN1 FTH1 FTL FUBP1 FUCA1 FUS FYCO1 G3BP1 G3BP2 G6PD GAA GAB1 GALK1 GALM GALNT2 GAMT GANAB GAPDH GART GAS6 GASK1B GATD3 GBA1 GBE1 GBF1 GBP1 GBP2 GC GCA GCLC GCLM GCN1 GCSH GDI1 GDI2 GET3 GFAP GFPT1 GFUS GGCT GGH GGT5 GIMAP1 GIMAP4 GIT2 GJA1 GLB1 GLG1 GLIPR2 GLO1 GLOD4 GLRX3 GLRX5 GLS GLTP GLUD1 GLUL GMDS GMFB GMFG GMPPA GMPPB GMPR GMPS GNA11 GNA13 GNAI1 GNAI2 GNAI3 GNAO1 GNAQ GNAS GNB1 GNB2 GNB4 GNG12 GNL1 GNPDA1 GNPDA2 GNS GON7 GORASP2 GOT1 GOT2 GP1BA GP1BB GP5 GP9 GPC1 GPC4 GPC6 GPD1 GPD1L GPD2 GPI GPLD1 GPNMB GPS1 GPX1 GPX3 GPX4 GRB2 GRHPR GSN GSPT1 GSR GSS GSTK1 GSTM2 GSTM3 GSTM5 GSTO1 GSTP1 GSTT1 GSTT2 GUK1 GULP1 GYG1 GYPA GYPC GYS1 H1-0 H1-10 H1-3 H1-5 H2AC21 H2AZ1 H2BC11 H2BC18 H4C1 H6PD HAAO HABP2 HADH HADHA HADHB HAGH HAL HAPLN1 HAPLN3 HARS1 HBA1 HBB HBD HBQ1 HCLS1 HDGF HDGFL3 HDHD2 HDLBP HEBP1 HEBP2 HEPH HEXA HEXB HGFAC HGS HIBADH HIBCH HIKESHI HINT1 HINT2 HIP1 HK1 HK3 HLA-A HLA-B HLA-DQB1 HLA-DRA HLA-DRB1 HLA-E HM13 HMBS HMCN1 HMGB1 HMGB2 HMGN1 HMGN5 HMOX1 HMOX2 HNMT HNRNPA0 HNRNPA1 HNRNPA2B1 HNRNPA3 HNRNPAB HNRNPC HNRNPD HNRNPDL HNRNPF HNRNPH1 HNRNPH2 HNRNPH3 HNRNPK HNRNPL HNRNPM HNRNPR HNRNPU HNRNPUL1 HNRNPUL2 HOOK3 HP HP1BP3 HPCAL1 HPR HPRT1 HPSE HPX HRG HRNR HS1BP3 HSD17B10 HSD17B11 HSD17B12 HSD17B4 HSDL2 HSP90AA1 HSP90AB1 HSP90B1 HSPA12A HSPA1A HSPA2 HSPA4 HSPA4L HSPA5 HSPA8 HSPA9 HSPB1 HSPB2 HSPB6 HSPB7 HSPB8 HSPD1 HSPE1 HSPG2 HSPH1 HTRA1 HUWE1 HYI HYOU1 IAH1 IARS1 IARS2 ICAM1 IDH1 IDH2 IDH3A IFI16 IFIT3 IFIT5 IFITM3 IGF2R IGFALS IGFBP5 IGFBP6 IGFBP7 IGLL5 IKBIP IL16 ILF2 ILF3 ILK IMMT IMPA1 IMPACT IMPDH2 INA INF2 INMT INPP5A INPP5D IPO5 IPO7 IPO9 IQGAP1 IQGAP2 IRAG1 IRGQ ISOC1 ISOC2 IST1 ISYNA1 ITGA1 ITGA11 ITGA2 ITGA2B ITGA3 ITGA5 ITGA6 ITGA7 ITGA8 ITGAM ITGAV ITGB1 ITGB2 ITGB3 ITGB4 ITGB5 ITIH1 ITIH2 ITIH3 ITIH4 ITIH5 ITM2B ITPA ITPR1 ITSN1 IVD JAM3 JCHAIN JPH2 JUP KANK2 KARS1 KCTD12 KHDRBS1 KHSRP KIAA1671 KIF13A KIF2A KIF5B KLC1 KLKB1 KPNA3 KPNA4 KPNA6 KPNB1 KRT1 KRT10 KRT13 KRT14 KRT16 KRT17 KRT18 KRT19 KRT2 KRT4 KRT5 KRT6A KRT7 KRT71 KRT77 KRT78 KRT8 KRT80 KRT9 KTN1 L3HYPDH LAMA2 LAMA4 LAMA5 LAMB1 LAMB2 LAMC1 LAMP1 LAMP2 LAMTOR2 LAMTOR5 LANCL1 LAP3 LARS1 LASP1 LBH LBP LCAT LCN2 LCP1 LDHA LDHB LEFTY2 LEMD2 LETM1 LGALS1 LGALS3 LGALS3BP LGALS7 LGALS9 LHPP LIMA1 LIMCH1 LIMS1 LIMS2 LIN7C LIPA LIPE LMAN1 LMAN2 LMCD1 LMNA LMNB1 LMNB2 LMO7 LMOD1 LNPEP LONP1 LPA LPCAT2 LPP LPXN LRG1 LRP1 LRPAP1 LRPPRC LRRC25 LRRC40 LRRC47 LRRC59 LRRFIP1 LSAMP LSM2 LSM4 LSM6 LSM8 LSP1 LSS LTA4H LTBP1 LTBP2 LTBP4 LTF LUC7L3 LUM LXN LYN LYPLA1 LYPLA2 LYPLAL1 LYVE1 LYZ LZIC M6PR MACF1 MACROD1 MACROH2A1 MAGED2 MAGOHB MAN1A1 MANF MAOA MAOB MAP1A MAP1B MAP1S MAP2 MAP2K1 MAP2K4 MAP4 MAPK1 MAPK14 MAPK3 MAPRE1 MAPRE2 MARCKS MARCKSL1 MASP1 MAT2A MAT2B MATR3 MB MBL2 MBNL1 MBP MCAM MCFD2 MCTS1 MCU MDH1 MDH2 ME1 ME2 MECP2 MESD METAP1 METTL26 MFAP4 MGAM MGLL MGP MGST3 MICAL1 MICAL2 MIF MLEC MMP1 MMP12 MMP2 MMP8 MMP9 MMRN1 MMRN2 MNDA MOB1B MOCS2 MOGS MPC2 MPI MPO MPP1 MPP7 MPRIP MPST MPZ MRC1 MRC2 MRI1 MSN MSRB3 MST1 MT-CO2 MT1G MTAP MTDH MTPN MVP MXRA5 MXRA7 MYDGF MYG1 MYH10 MYH11 MYH9 MYL12A MYL9 MYLK MYO18A MYO1B MYO1C MYO1D MYO1E MYO1G MYOF MYOZ1 MYOZ2 MZB1 NAA10 NACA NAE1 NAGA NAGK NAMPT NANS NAP1L1 NAP1L4 NAPA NAPG NAPRT NARS1 NAXD NAXE NCALD NCAM1 NCEH1 NCKAP1 NCLN NCS1 NCSTN NDRG1 NDRG2 NDUFA10 NDUFA5 NDUFA9 NDUFAB1 NDUFB11 NDUFS1 NDUFS2 NDUFS3 NDUFS6 NDUFS8 NDUFV1 NDUFV2 NEDD4 NEFH NEFL NEFM NEK7 NEK9 NES NEXN NFIC NHLRC2 NIBAN1 NIBAN2 NID1 NID2 NIF3L1 NIPSNAP3A NIT1 NIT2 NME1-NME2 NMT1 NNMT NNT NOL3 NOMO3 NONO NOP56 NOP58 NPC1 NPEPL1 NPEPPS NPL NPLOC4 NPM1 NPNT NPTN NQO1 NQO2 NRBP1 NRP1 NSF NSFL1C NSUN2 NT5C NT5C2 NT5DC1 NT5E NTN1 NUBP2 NUCB1 NUCB2 NUCKS1 NUCLEOLIN NUDC NUDCD2 NUDT16 NUDT21 NUDT4 NUDT5 NUMA1 NUP210 NUP210L NUP93 NUTF2 OAF OAT OGDH OGN OLA1 OLFM4 OLFML1 OMD OPA1 OPTN ORM1 ORM2 OSBP OSBPL8 OSBPL9 OSTF1 OTUB1 OXCT1 OXR1 OXSR1 P4HA1 P4HA2 P4HB PA2G4 PABPC1 PACSIN2 PACSIN3 PADI4 PAFAH1B1 PAFAH1B2 PAICS PAIP1 PAK2 PALLD PALM2AKAP2 PARK7 PARP1 PARVA PARVB PAWR PAXX PBDC1 PBXIP1 PCBD1 PCBP1 PCBP2 PCDH7 PCK2 PCMT1 PCNA PCOLCE PCOLCE2 PCYOX1 PCYT2 PDAP1 PDCD10 PDCD4 PDCD5 PDCD6 PDCD6IP PDCL3 PDE12 PDE3A PDE5A PDGFRB PDHA1 PDHB PDIA3 PDIA4 PDIA5 PDIA6 PDK3 PDLIM1 PDLIM2 PDLIM3 PDLIM4 PDLIM5 PDLIM7 PDP1 PDS5A PDXK PEA15 PEBP1 PECAM1 PEDS1 PEF1 PEPD PF4V1 PFAS PFDN1 PFDN2 PFDN4 PFDN5 PFDN6 PFKL PFKM PFKP PFN1 PGAM1 PGAM2 PGD PGK1 PGLS PGLYRP2 PGM1 PGM2 PGM3 PGM5 PGRMC1 PGRMC2 PHB1 PHB2 PHGDH PHKB PHLDB1 PHPT1 PHYHD1 PICALM PID1 PIGR PIN1 PIN4 PIP4K2A PIP4K2C PIR PITHD1 PITPNA PITPNB PITRM1 PKLR PKM PLA2G7 PLAA PLAT PLBD1 PLCD1 PLCD3 PLCG1 PLCG2 PLD3 PLEC PLEK PLEKHO2 PLG PLIN1 PLIN2 PLIN3 PLIN4 PLOD1 PLOD2 PLPBP PLS3 PLSCR4 PLTP PLXDC2 PLXNB2 PM20D2 PML PMM2 PMVK PNP PNPO PODN POF1B POFUT1 POGLUT3 POLR2M PON1 PON2 POR POSTN PPA1 PPA2 PPBP PPCS PPFIBP1 PPIA PPIB PPID PPIL1 PPIL3 PPL PPM1A PPM1B PPM1F PPM1G PPME1 PPP1CA PPP1CB PPP1R12A PPP1R12B PPP1R12C PPP1R14A PPP1R18 PPP1R2 PPP1R21 PPP1R7 PPP1R9B PPP2R1A PPP2R2A PPP2R5D PPP2R5E PPP3CA PPP3R1 PPP5C PPT1 PRCP PRDX1 PRDX2 PRDX3 PRDX4 PRDX5 PRDX6 PRELP PREP PRG4 PRKAA1 PRKAB2 PRKACB PRKAR1A PRKAR2A PRKAR2B PRKCB PRKCSH PRKDC PRKG1 PRKRA PROC PROCR PROS1 PRPF19 PRPF8 PRPH PRPS1 PRPSAP1 PRPSAP2 PRRC1 PRTN3 PRUNE2 PRX PRXL2A PSAP PSIP1 PSMA1 PSMA2 PSMA3 PSMA4 PSMA5 PSMA6 PSMA7 PSMB1 PSMB10 PSMB2 PSMB3 PSMB4 PSMB5 PSMB6 PSMB7 PSMB9 PSMC1 PSMC2 PSMC3 PSMC4 PSMC5 PSMC6 PSMD1 PSMD10 PSMD11 PSMD12 PSMD13 PSMD14 PSMD2 PSMD3 PSMD4 PSMD5 PSMD6 PSMD7 PSMD8 PSMD9 PSME1 PSME2 PSMF1 PTBP1 PTER PTGDS PTGES2 PTGES3 PTGIS PTGR1 PTGS1 PTK2 PTMA PTMS PTPA PTPN11 PTPN23 PTPN6 PTPRC PTPRG PTPRJ PTX3 PURA PURB PXDN PXN PYCARD PYGB PYGL PYGM PZP QDPR QSOX1 RAB10 RAB11B RAB11FIP5 RAB13 RAB14 RAB18 RAB1A RAB1B RAB21 RAB22A RAB23 RAB27A RAB27B RAB2A RAB31 RAB34 RAB35 RAB5A RAB5B RAB5C RAB6A RAB7A RAB8A RAB8B RAB9A RABGAP1 RAC1 RAC2 RACK1 RAD23B RAI14 RALA RALB RALY RAN RANBP1 RANBP2 RANBP3 RANGAP1 RAP1A RAP1B RAP1GDS1 RAP2B RAP2C RARRES2 RARS1 RBBP4 RBBP7 RBM3 RBM39 RBM8A RBMX RBP4 RCN1 RCN2 RCN3 RDH11 RDX RECQL REEP5 RELCH RETSAT RFTN1 RHOA RHOG RHOT1 RIC8A RILPL1 RIMOC1 RMDN1 RNASE4 RNH1 RNPEP RO60 ROCK1 ROCK2 RPA1 RPA2 RPA3 RPE RPIA RPL10 RPL10A RPL11 RPL12 RPL13 RPL13A RPL14 RPL15 RPL17 RPL18 RPL18A RPL19 RPL21 RPL22 RPL23 RPL23A RPL24 RPL26 RPL27A RPL28 RPL29 RPL3 RPL31 RPL34 RPL36 RPL38 RPL4 RPL5 RPL6 RPL7 RPL7A RPL8 RPL9 RPLP0 RPLP1 RPLP2 RPN1 RPN2 RPRD1B RPS10 RPS12 RPS13 RPS14 RPS16 RPS17 RPS18 RPS19 RPS2 RPS20 RPS21 RPS24 RPS25 RPS26 RPS27A RPS27L RPS28 RPS3 RPS3A RPS4X RPS5 RPS6 RPS7 RPS8 RPS9 RPSA RRAS RRAS2 RRBP1 RSU1 RTCA RTCB RTN1 RTN4 RTRAF RUFY1 RUSF1 RUVBL1 RUVBL2 S100A10 S100A11 S100A12 S100A13 S100A16 S100A4 S100A6 S100A8 S100A9 S100B SAA1 SAA2 SAA4 SACM1L SAE1 SAMHD1 SAMM50 SAR1A SAR1B SARM1 SBDS SBSN SCAMP1 SCAMP3 SCARB2 SCCPDH SCFD1 SCP2 SCRIB SCRN1 SCRN2 SCRN3 SCUBE1 SDCBP SDHA SDHB SEC13 SEC22B SEC23A SEC24C SEC31A SELENBP1 SELENOF SELENOM SELENOP SELP SEPHS1 SEPTIN10 SEPTIN11 SEPTIN4 SEPTIN6 SEPTIN8 SEPTIN9 SERBP1 SERPINA1 SERPINA10 SERPINA3 SERPINA4 SERPINA5 SERPINA6 SERPINA7 SERPINB1 SERPINB6 SERPINB9 SERPINC1 SERPIND1 SERPINE1 SERPINE2 SERPINF1 SERPINF2 SERPING1 SERPINH1 SET SETD7 SF3A1 SF3A3 SF3B1 SF3B2 SF3B3 SFPQ SFRP1 SFRP2 SFXN1 SFXN3 SGCB SGCD SGCE SGTA SH3BGR SH3BGRL SH3BGRL3 SH3BP1 SH3GL1 SH3GLB1 SH3GLB2 SH3KBP1 SHBG SHMT1 SHMT2 SIGLEC1 SIRPA SKIC8 SKP1 SLC1A4 SLC25A1 SLC25A10 SLC25A11 SLC25A12 SLC25A24 SLC25A3 SLC25A4 SLC27A3 SLC2A1 SLC2A3 SLC39A14 SLC3A2 SLC44A2 SLC4A1 SLK SLMAP SMC1A SMC3 SMCHD1 SMOC2 SMS SMTN SMU1 SNAP23 SNCA SNCG SND1 SNRNP200 SNRNP70 SNRPA1 SNRPC SNRPD2 SNRPD3 SNRPF SNTA1 SNTB1 SNTB2 SNU13 SNX1 SNX12 SNX18 SNX2 SNX27 SNX3 SNX4 SNX5 SNX6 SNX9 SOD1 SOD2 SOD3 SORBS1 SORBS2 SORBS3 SORD SORT1 SOST SPAG9 SPARC SPARCL1 SPART SPCS1 SPCS2 SPCS3 SPECC1 SPON1 SPP2 SPR SPTA1 SPTAN1 SPTB SPTBN1 SQOR SRC SRGAP2 SRI SRM SRP14 SRP54 SRP68 SRP72 SRP9 SRPRB SRPX SRSF1 SRSF11 SRSF2 SRSF3 SRSF6 SRSF7 SRSF9 SSB SSBP1 SSH3 SSPN SSR1 SSR4 ST13 STAB1 STAB2 STAM STAT1 STAT3 STBD1 STEAP4 STIM1 STIP1 STK10 STK24 STK38L STMN1 STOM STOML2 STRAP STRN3 STT3A STT3B STUB1 STX12 STX2 STX4 STX7 STXBP1 STXBP2 STXBP3 SUB1 SUCLA2 SUCLG1 SUCLG2 SUGT1 SUMF2 SUN2 SUOX SUSD2 SUSD5 SVIL SWAP70 SYAP1 SYNCRIP SYNE1 SYNGR2 SYNJ2BP SYNM SYNPO2 SYPL1 TAGLN TAGLN2 TALDO1 TANGO2 TAP1 TARDBP TARS1 TAX1BP3 TBC1D9B TBCA TBCB TBCD TBL1XR1 TBXAS1 TCEAL3 TCL1A TCOF1 TCP1 TES TF TFAM TFG TFRC TGFB1I1 TGFBI TGM1 TGM2 TGM3 TGOLN2 TH THBS1 THBS2 THBS3 THOP1 THSD4 THUMPD1 THY1 THYN1 TICAM2 TIGAR TIMM44 TIMM50 TIMP1 TIMP3 TINAGL1 TIPE2 TIPE3 TIPRL TJP1 TJP2 TKFC TKT TLN1 TLN2 TMED10 TMED2 TMED9 TMEM205 TMEM43 TMOD1 TMOD3 TMPO TMT1A TMX1 TMX3 TMX4 TNC TNFRSF11B TNPO1 TNPO2 TNS1 TNS2 TNS3 TNXB TOLLIP TOM1 TOM1L2 TOMM22 TOMM70 TOP2B TOR1AIP1 TPD52 TPD52L2 TPI1 TPM1 TPM2 TPM3 TPM4 TPP1 TPP2 TPPP3 TPR TPSAB1 TPT1 TRA2B TRAP1 TRAPPC3 TRIM25 TRIM28 TRIM47 TRIOBP TRIP10 TRIP6 TRMT112 TSG101 TSLIG3B TSN TST TTLL12 TTR TUBA1A TUBA1C TUBA4A TUBB TUBB1 TUBB3 TUBB4A TUBB6 TUBG1 TUBGCP2 TUFM TWF1 TWF2 TXN TXNDC12 TXNDC17 TXNDC5 TXNL1 TXNRD1 TXNRD2 TYMP U2AF2 UACA UBA1 UBA2 UBA3 UBA5 UBA6 UBA7 UBAC1 UBAP2L UBE2D3 UBE2H UBE2I UBE2K UBE2L3 UBE2L6 UBE2M UBE2N UBE2O UBE2V2 UBQLN1 UBQLN2 UBR4 UBXN1 UBXN4 UBXN6 UCHL1 UCHL3 UFC1 UFD1 UFL1 UFM1 UGDH UGGT1 UGP2 UNC13D UNC45A UQCRB UQCRC1 UQCRC2 UQCRFS1 USO1 USP14 USP15 USP5 USP7 USP9X UTRN VAMP8 VAPA VAPB VARS1 VASN VASP VAT1 VAT1L VBP1 VCAN VCL VCP VDAC1 VDAC2 VDAC3 VIM VPS13C VPS18 VPS25 VPS26A VPS28 VPS29 VPS35 VPS37B VPS45 VPS4B VSIG4 VTA1 VTN VWA5A VWF WARS1 WASF2 WASL WBP2 WDFY1 WDR1 WDR37 WDR44 WFS1 XPNPEP1 XPO1 XPO7 XRCC5 XRCC6 YAP1 YARS1 YBX1 YBX3 YKT6 YOD1 YWHAB YWHAE YWHAG YWHAH YWHAQ YWHAZ ZMPSTE24 ZYX

Column: Table_1.XLSX-Suppl-Table_VII-Control_and_aneurysmal_protein_abundance_rank_comparisons
Genes (117): ACADVL AFM AGT ALAD ANK1 ANP32A APOC1 APOC3 APOL1 ASPN AZGP1 AZU1 BASP1 BCAP31 C1QA C1R C4B C4BPA C6 CA2 CAMP CAPN1 CCT3 CCT4 CCT5 CCT6A CCT8 CD209 CD36 CORO1A COTL1 CPA3 CTSG DHRS7 EPB42 ERP29 EZR FABP5 FERMT3 FTH1 FTL GSTK1 H1-5 H2AZ1 H2BC11 HLA-A HLA-DRA HNRNPA1 HNRNPC HNRNPDL HNRNPM HNRNPU HPR HSPE1 IDH2 IGFALS ILF2 IMMT ITGA2B ITGB2 JCHAIN KCTD12 KLKB1 LMNB1 LMNB2 LTF MARCKS MMP12 MMP9 MPO MPZ MT-CO2 NPM1 PGD PHB1 PLIN1 PLIN4 PLTP PNP PON1 PRDX4 PROS1 PRTN3 PSMA7 PSMC3 PSME2 RACK1 RPL4 RPL6 RPL7 RPLP0 RPN2 RPS18 RPS19 RPS3 RPS3A RPSA RRBP1 S100A12 SAA4 SAMHD1 SERPINE2 SET SLC2A1 SLC4A1 SNCA SPTA1 SPTB THY1 TIMP3 TNC TPM3 TPSAB1 TUFM TYMP VDAC2 XRCC5

Column: Table_1.XLSX-Suppl-Table_VII-Unnamed_4
Genes (141): ACLY AFM AGT ALAD ANK1 ANPEP AP2A2 APMAP APOC1 APOC3 APOL1 APOM ASAH1 ATRN AZGP1 BPGM C1QA C1R C2 C4B C4BPA C6 C7 C8G CA2 CCDC22 CD14 CD36 CFHR1 CFHR3 CFI CLEC3B CNOT12 COMP CORO1A COTL1 CPB2 CPN1 CPN2 CTSZ CYFIP1 DCD DDT DHRS7 ECH1 ECM1 EFEMP2 EPB41 EPB42 EZR F10 F12 F5 F9 FABP5 FCN3 FERMT3 FHL2 FTH1 FTL GPLD1 GPNMB H1-0 H2AZ1 HABP2 HDGFL3 HLA-DRA HLA-DRB1 HMCN1 HNRNPDL HPR IGFALS IMMT ITGA2B ITGA6 ITIH3 JCHAIN KLKB1 KRT14 KRT5 LAMA5 LMNB1 LPA LTF MAPK3 MMP12 MPO NEFL NUP210L OGDH OLA1 OMD PCOLCE PF4V1 PGD PLEK PLTP PNP PON1 PPBP PPM1F PPP2R2A PRKAR1A PROC PROS1 PRPH PSMA7 PSMC3 PZP QSOX1 RAB5B RACK1 RBP4 ROCK1 RPL17 RPL26 RPL27A S100A12 SAA2 SAA4 SELENOP SERPINA10 SERPINA6 SERPINA7 SERPINE2 SERPINF2 SHBG SLC2A1 SLC4A1 SNCA SND1 SPTA1 SPTB SSB TIMP1 TIMP3 TNC UGDH VAT1L VWF WARS1

Column: Table_1.XLSX-Suppl-Table_VII-Unnamed_8
Genes (174): AARS1 ACLY ACP1 ADD1 ADSL AFM AGT AHCY AHSP ALAD ANK1 ANPEP APEH APMAP APOC1 APOC3 APOL1 APOM ATP5F1C ATRN AZGP1 AZU1 BPGM C1QA C1R C2 C4B C4BPA C6 C7 C8G CA2 CA3 CAMP CAPN1 CARHSP1 CAVIN2 CCT3 CCT4 CCT5 CCT6A CCT8 CD14 CD36 CD47 CFHR1 CFHR3 CFI CLC CLEC3B CNOT12 COMP CORO1A COTL1 CPB2 CPN1 CPN2 CTSG CYFIP1 DDI2 DDT DHRS7 ECH1 EFEMP2 EPB41 EPB42 EPX EZR F12 F5 FABP5 FCN3 FERMT3 FHL2 FLOT1 FLOT2 FTH1 FTL GCLC GP1BB GP9 GPD1 GPLD1 GPNMB GPX1 GYPA H1-0 H1-5 H2AZ1 HAGH HDGFL3 HLA-A HMCN1 HNRNPDL HPR HPRT1 IDH2 IGFALS ITGA2B ITGA6 ITGAM ITGB2 ITIH3 JCHAIN KLKB1 KRT14 KRT16 KRT5 KRT6A LAMA5 LAMC1 LCN2 LIMS1 LMNB1 LPA LTF MMP12 MMP9 MMRN1 MNDA MPO MPP1 MTPN NAP1L1 NEFL OLA1 OMD PARVB PCOLCE PF4V1 PGD PLEK PLTP PNP PON1 PPBP PPM1F PPP2R2A PRKAR1A PROS1 PRTN3 PSMA1 PSMA4 PSMA6 PSMA7 PSMC3 PSMD11 PTPA PYGL RAB27B RBMX RBP4 ROCK1 RPL27A S100A12 SAA4 SELENOP SERPINA6 SERPINA7 SERPINF2 SHBG SLC2A1 SLC2A3 SLC4A1 SNCA SND1 SPTA1 SPTB TIMP1 TPM3 TUBB1 UGDH USP14 VWF
